Paper: PMC8405310
Source: Rummagene, which extracts columns of genes from supplementary tables. Genes are given as human symbols even where the study used another organism, and not in the table's order.

Column: OMCL2021-9965737.nxml--Target_gene
Caption: analyzed by the 2−ΔΔCT method. The primers used in our study are listed in **Table 1**  The primer sequence for qRT-PCRCOX2PGESEP1EP2EP3EP4GAPDH
Genes (6): GAPDH MT-CO2 PTGER1 PTGER3 PTGER4 PTGES
